Gene lists read by software from the paper's tables and supplementary files (Rummagene). Names were converted to human gene symbols, whatever the organism studied; row order is not kept.

Genes (6): GCC2, PTK2, SEC13, GOPC, COG4, GBF1
Column: ADVS-13-e06241-s004.docx-1-Human_Gene

Genes (19): IGFBP3, TIMP1, TGFB3, CXCL5, IL6, TIMP2, FGF6, GOPC, ANG, TGFB2, PTK2, CXCL1, IL12B, SEC13, GBF1, PGF, GCC2, COG4, IGFBP2
Column: ADVS-13-e06241-s004.docx-2-Human

Paper: PMC12767008
